Paper: PMC7221091 (part 1 of 7)
Gene lists read by software from the paper's tables and supplementary files (Rummagene). Names were converted to human gene symbols, whatever the organism studied; row order is not kept.

Column: mmc2.xlsx-Sheet1-X-linked_gene_expression_analysis_in_28_Early_naive_cells_and_30_Late_naive_cells
Caption: X-linked gene expression in late naive cells compared with early naive cells (Figure 1C; **Table S1**)  Table S1. Analysis of X-Linked Gene Expression in Early and Late Naive Cells, Related to Figure 1
Genes (54): ARMCX3 MAGEB2 UXT RPL10 UBE2A TMSB4X TSPAN6 NXT2 PLS3 PDZD11 HMGB3 PQBP1 HSD17B10 RBMX PIM2 UBQLN2 PRDX4 NONO MCTS1 BEX4 ARMCX1 TIMM8A RBBP7 EBP TIMM17B BEX2 PGRMC1 MORF4L2 RNF113A FTSJ1 ATP6AP2 TIMP1 DKC1 DYNLT3 UBL4A RPL39 RTL8C RBM3 PDHA1 NDUFA1 SAT1 C1GALT1C1 RTL8A PSMD10 SLC25A5 PBDC1 PGK1 LAGE3 BEX3 TCEAL9 SSR4 NDUFB11 TCEAL8 COX7B

Column: mmc6.xlsx-Autosomes-Unnamed_111
Caption: 1, indicating that primed hPSCs harbor an upregulated active X chromosome (Figure 4A and **Table S5**)  Table S5. RPKM of X-Linked and Autosomal Genes Used for X:A Ratio Analysis, Related to Figure 4
Genes (2469): ALKBH5 CCDC47 RPS6KA4 RCBTB1 PTMA ZNF513 HSPH1 BUB3 SMG1 LUC7L3 CUTA MARCKS CASC3 DLGAP5 COPA HNRNPAB ARL4A RPL27A H1-4 TXN2 IRF2BPL RHOB DHCR24 ZNF281 WDR82 MRPS18B PPP1R11 NKAPD1 RANBP2 PHPT1 SSR2 TNPO1 BCS1L EEF1B2 RPL24 RANBP6 LSM4 GBA2 RAB8A MORF4L1 MLX TMEM109 IRGQ GRPEL2 H2AC11 REX1BD KMT2B NUP50 UBR4 H1-0 CLDN6 STK25 TRIP12 SRF STIP1 PRSS8 RFX5 ZNF639 SCRIB PSAT1 RPS21 GABARAPL1 DNMT3L B3GALT6 RPS13 DUS1L RPL7A SURF2 CDCA4 TOB1 VWA1 MRPL10 ZCCHC3 RPS6KB2 BTBD6 PLEKHJ1 CWC15 EFNB2 MAB21L1 IFRD2 HCFC1R1 CRB2 PHF23 UBAP2L SERPINB9 E2F4 WDR74 RPS6 ARFGAP1 SIKE1 NRBP2 TAF1D IVNS1ABP RPL32 SOD1 ADRM1 MLEC SELENOH NME4 IRX2 KXD1 HSP90B1 LARS1 RNF44 TMED2 PPP1R15B BRMS1 MRPL9 TOR1A ZNF830 PFKL MAP1A SEC16A PIGO C5orf15 TUBG1 TRAF4 MGAT4B SKIL DUSP3 BCLAF1 PTTG1IP LIN7C PYGO2 H3C10 UNG GOT2 RPL6 CIC PHLDA3 NCBP2 LYPLA2 ATP5MC3 HINT1 CCAR1 SDC4 ATP13A1 YME1L1 EID3 SSB CEBPG CCNE1 IRF2BP2 PTAR1 PNN IFITM2 PPM1G ELOA PABPC1 GRPEL1 PPP1R8 RIOX1 LBR MYH9 FADS3 RPS24 H2BC10 XBP1 VAT1 DXO RANGRF SMIM30 TBX3 RAC1 LAMTOR2 MRPS16 SRM INCENP MRPL20 UBE4A MED8 IRF3 WDR77 MSL1 GADD45GIP1 AFF4 YTHDC1 RABGGTB AARS1 NDUFAF7 NUPR1 FZD2 SCAMP3 GNAI2 NSMF TLN1 CEP95 ARL2BP ENTR1 HES4 NCBP2AS2 MYH10 RPN1 SRSF5 HUS1 EIF3K DPM1 HOXD13 DVL2 UROD ILK DSC2 BCAS2 ANXA2 TMEM115 UBE2M SRSF3 RBM25 EIF2B5 TPX2 SLC35A5 NSA2 KMT2D BAG6 USF1 TOMM22 NRAS NFKBIA RPL8 B3GNT9 PDGFA UBE2G2 PDPN NFKB2 NOLC1 SCD WDR5 GUCD1 MIDN SAR1A PABPC4 RPS23 MMP14 ZYX REEP4 PLTP MAFG YDJC MEA1 HSPA5 YBX1 ELOB SET H2BC8 PDIA4 EXOSC9 LIN28B CLIC4 TSSC4 UBE2S KTI12 PLK1 H4C6 PCDH18 ANKLE2 RPL36AL PHRF1 EIF4EBP2 COX7C C8orf82 MRPL49 TPD52L2 SLC2A1 TIMP3 UFC1 DYNLL2 SF3B6 FYRD1 TMPO DBI TXNIP H1-1 AP1M2 TUBB6 SERBP1 RPS15A CTSL RPL14 HSPG2 F11R MAP2K7 DCTN5 CDHR1 PAPOLA POLR2J TPP1 TRAPPC1 CAPNS1 ERVV-1 MDH2 M6PR RTRAF C4orf46 SEC24C MAZ COX5B FSTL1 CKAP5 ULK1 CNOT9 EFCAB14 KLF17 MDFI POLR2E FAU CMTM6 AKIRIN1 KLC2 RBM12B NT5C ILF3 LAMB2 PRPF4 H2BC13 FLOT1 TPT1 FASTKD4 VEGFB PRNP ATP6V1G1 WEE1 GRSF1 SERF2 H3C7 FKBP10 METTL26 H3C1 PNISR APOC1 KAT5 NIPA2 SENP2 CKAP2 BUB1 PRODH CHRAC1 MCM2 TFRC ACAA2 OTUB1 SLC6A6 XTBD1 B3GNT7 RGS4 ATXN2L CBX3 VEZF1 LDLRAP1 CZIB ISOC2 TRMT2A RSL24D1 PRPF38A KLF6 ATP5F1D PAIP1 TAGLN TXLNA SLC25A22 FEM1B AHCYL1 EXOSC2 SLC38A2 PLIN3 NLRP2 TOMM70 TRIM26 PPP4R3A BPNT2 ETF1 TSPAN13 RPL27 SLC29A1 RPS3 COXFA4 ALKBH7 NUDT16L1 TCERG1 CENPB IDI1 UQCC3 MAGEF1 COL9A3 PSAP SF3B5 BTG2 ZNHIT1 MSANTD7 RAB1A SNRNP25 AKT1 MME DRAP1 ZNF646 AURKB CD151 ANAPC13 LLGL1 TOR1AIP2 ZBTB6 NARS1 SAP18 GLO1 KIAA1143 TUBB2B ABCF3 UBC SF3B4 TRMT10C CCT8 KRT18 GTF3C1 AMD1 NLRP7 WDR6 TGOLN2 CFL1 UTF1 ZNF598 CNN3 PARP1 ITPRIPL2 PSMA4 SQLE LAMA5 SNAPIN PPP1CB PTP4A2 H2AC13 RNF167 PLOD2 DIDO1 TIMM8B COQ4 SNRPC ARHGDIA GPS1 DNAJA2 UBE2C CXCL14 H2AC20 CSTB FZD4 CCNB1 ZNF460 RPL10A NOL11 MT1H SSR1 PSRC1 MRPL15 SUPT7L CCNC PSME2 PNRC1 MSTO1 EIF2B4 HSPA9 PITHD1 PRMT1 FSTL3 MYADM TXN NUCB1 ZNF207 HSBP1L1 DMAC2 FZD8 POFUT4 CHCHD1 NCLN CLIC1 PAICS ACP2 CCT5 SFN CCAR2 EIF4EBP1 ERVH48-1 TRIM28 PSMD4 CTSC CD9 STMN1 EIF4B SDF4 ISG20L2 PTGES3 TESK1 PRELID1 ATF4 GARS1 NPPB KAT2A DNPH1 SRP9 H2BC12L CD164 XPOT FIBP CBR1 HAPLN1 SRSF4 NEFH CKS2 LOXL1 PTTG1 SOWAHC A4GALT EIF2S1 H4C4 CLTC RPL18A NELFE EIF3F RAB5B CYC1 CEBPA HNRNPA0 ARHGAP5 SERPINH1 PLK4 TRAPPC4 LEFTY2 NKTR RPL36 SOCS1 H2AX SNRNP200 HLA-C SLC7A5 TMUB2 FOSL2 HNRNPK DAG1 APEX1 LARP1 CPSF7 BANF1 CD81 TRIM75 ITM2B SNU13 GTF3C2 SLC16A1 PIP4P1 CDK4 MRFAP1L1 CST3 CAPG EIF3I ICMT GLOD4 MRPL55 RAB23 SACK1H YKT6 DAZAP1 SRSF6 MYCN PRDM14 RASSF7 NDUFA3 NUDT4 PABPN1 RRBP1 H2AC25 SF3B1 MDM4 DDX56 ENO2 OAZ1 FASTK NDUFAF8 TXNDC17 TALDO1 PDCL3 RAMAC POLD2 PNRC2 EMP3 H3C13 MKI67 SKP2 POLR2L PREB CD248 PPP1R14B PSMC5 MYL12A ZNHIT2 YIPF2 SELENOW PSMD8 CNPY4 FN1 KLF2 EEF1A1 CAP1 C17orf107 ALYREF GDI2 PNMA8A SEPTIN2 SLBP NIFK MIF KIF22 SIX5 H4C16 DDX42 CLDN7 FTL KDELR3 MDN1 TIMM21 TINF2 ZNF770 TRAPPC2L YIF1B PDAP1 MCM7 PIN1 SMARCD2 MRPL28 KIF20A RGP1 GNAS PPDPF NCSTN UTP11 NCAPH2 NCDN MIEN1 HIC2 GPX4 UQCRB INSIG1 ALPG SRRT POLR2I ARL5B DDX17 RBM23 EIF2B1 MT1F RPL7L1 RRP1B RAD23A H2BC3 CDC23 ZMYND19 PGAM1 MDC1 DDX41 RING1 OGFR RRP1 TPM1 PDCD2 DHX38 LRRC14 RNH1 TMX1 TMEM263 DMAP1 ADAR FAM151A RSL1D1 TUFM H4C3 COPB2 RBBP9 SPCS1 PTMS SLC75A1 RPUSD3 RPL35 MAK16 ZFP36L2 GLUL HLA-E H2BC26 FBRS MRPL35 COPB1 LTAP1 CLINT1 DEK FUCA2 TPM3 DDX18 KDM1A KRI1 ESRRA PMAIP1 PKMYT1 PPP1R35 OSR1 DSC3 CCN1 MYBBP1A ATP5F1C H3-3B LARGE2 CDC6 RTKN CNOT11 NEU1 C11orf68 CCNL2 STRN4 POLR3D MCL1 NASP SELENOT MLST8 RPL19 CYCS GRN TBCB SLC35B1 SLC26A6 GIGYF1 PGM3 MT1E EPPK1 SERPINB6 AP1S1 ANKRD40 SLC40A1 FHIP2B ID2 ARRDC3 NCOA4 CNOT1 TARDBP LPCAT4 SMYD5 TRIR RNF26 GTF2F1 UQCRFS1 ZNF600 SART1 PLCB3 UGCG SFPQ DDX6 CD24 NCKIPSD RRP36 BAP1 NUMA1 ZSCAN10 EDC4 CSNK2A3 PRMT5 UGDH AHSA1 YIF1A PSMC2 PES1 FGFR4 PAXBP1 PYCR1 GMNN RBBP4 SREK1 H3C12 POSTN S100A11 SYF2 TCOF1 PLEC IMP4 PSMB4 CPSF1 SLC30A1 P3H1 MSMO1 SBF1 HEATR1 FOXC1 H2BC17 AP5M1 RGS2 PUSL1 CENATAC SF3B2 YTHDF3 CTDSP2 NFATC2IP TMED7 ARL8A AMOTL2 MEST IRF2BP1 EID1 EIF4G1 HYI MRPL57 TIMM50 CSNK1A1 SRA1 ILF2 FANCG SLK FABP7 MED28 LYAR ATP6V0B DR1 SMARCD1 ATXN7L3 SLC35B2 MRPS15 ENY2 CDKN2AIP NDUFV1 GIT1 OLR1 YTHDF2 CRTAP ZNF649 PPP6R1 RPL38 RELA UBL5 LAMTOR4 NPRL2 SEC13 SLC25A3 ARF5 PRKCSH EIF4H GCN1 RPS15 FABP3 SUMO2 DCTPP1 KDELR1 UQCC4 FTH1 EXOSC10 RPL13 PPP2R1A ACADVL C10orf95 HNRNPA1 AKR1A1 NAGA PHF5A LRPPRC XRCC5 DDX39B SCO1 CCND2 RPS2 H2AC16 TENT5B NDUFB9 EID2 SELENOS ELF3 KNSTRN PNMA1 RBM42 ADIPOR1 TMBIM1 FADS1 KARS1 AKT1S1 MANF STARD7 FBXO5 SLC12A4 LARP7 FADS2 DDIT4 TAF13 RPL11 E4F1 GSTP1 HNRNPA3 ARPP19 TPI1 CYBC1 CSRP2 COLGALT1 SF3B3 MED11 ESRP2 PRRC2A EMILIN1 CALM2 TNFAIP3 HES1 MTX1 DCN DPPA3 CHAC1 POLR2H LSR TPM2 BRK1 RPL35A TRIB1 PIM3 ORMDL2 NUP43 TIGD1 CRIPTO RPL9 RAP2B APLP2 INA SREBF2 MGAT2 POLR3C ADH5 PCNX3 FUS BUD31 MED1 YIPF5 RPL29 RPSA FAM174C ADAMTSL4 MAVS AGL DSTN AMZ2 PRDX3 TMEM208 UQCRQ COL6A2 BRD7 PLOD1 MIS12 VAMP3 EPM2AIP1 MRPL47 SETSIP GSPT1 H4C9 SCYL1 VPS35 CTSA MAP1B CBX6 PSMA7 TGFBI ACAT2 SREBF1 SOX2 CNDP2 XPO1 CSDE1 ANAPC15 PIF1 TSEN34 CALM1 ADM H2BC9 UPF1 ABT1 SERINC3 TSLIG3A ARF6 APH1A DBN1 PABPC4L RNF181 CCNG1 MYC RBM22 THBS1 PYGB EFEMP2 ABCB8 RBBP6 CCN2 GEMIN4 CDKN1C SLIRP GAS1 ANXA6 PCGF1 NOP58 TSPAN3 WDHD1 NDUFA6 HNRNPU RPL28 STOML2 RBM5 UTS2R COX11 FOXH1 MCRS1 SNX5 GHITM RESF1 NUDT15 PEBP1 DDX21 BAMBI PLK2 GMFB CHMP2A ATP5IF1 CHCHD10 ISCA2 H2AC6 FKBP4 MAF1 ERGIC3 ADNP CDKN1B TLNRD1 NAP1L4 FARSA CUL4A SNAPC2 SLC5A6 TIMELESS DDX39A PGGHG AURKAIP1 SP1 IMP3 LSM7 ARFIP2 H2BC4 WTAP PHETA2 SDF2L1 FLII TBC1D10B LRATD2 MAT2B AHCY LMF2 OXA1L DEGS1 TMEM41B TRIM8 GADD45B CHMP1A ATP7B EIF3L SLC1A5 CKAP4 RARS1 H2BC6 CTSB RRAD C12orf57 THY1 FLNC PRDX2 NME3 FAM32A MAPRE1 RPS25 THBD KLHL9 UBA2 WDR1 MRPL17 ZRANB2 ATP5ME SLC25A11 RSRC2 AKAP12 H4C11 ITGA6 FUBP1 TMEM147 POLR2K EXOSC8 G3BP1 FLAD1 COASY INPPL1 ATP5MC1 CD320 GLT8D1 TMEM179B TFAP2C PPIF LENG8 NAA50 COPS6 PKDCC ZC3HAV1 PSMG3 ANXA1 FKBP8 YY1 POLE3 WARS1 H2BC15 OGA MAB21L2 RCE1 FZD5 API5 H2BC11 KIAA2013 MCM4 RPL15 UPP1 BAX GTF3A APRT RPLP0 CAND1 GPATCH4 SMC4 EVA1B TTLL12 NYNRIN SPTBN1 PSMD3 DNAJC8 LOC122513141 CLK2 TIPRL PLXNB2 ALPP ACVR2B MRPL2 TFG RPS27 RPL3 CCNA2 LGALS1 TAF6 IDH3B RFLNB MTIF2 VPS25 ITGB1 HSPA8 ATRAID TACC3 OSTC NHERF1 PTCD3 LEMD2 SKIC2 SEC62 RPL7 DDX5 LGALS3BP JUND PRRC2C TMED4 SLC60A2 ORC6 SHC1 CORO1B RHOC SAPCD2 SUMO1 JPT2 GALE SON UBFD1 PPIA NUCLEOLIN CDT1 MFAP2 DNAJC11 RPL5 SENP3 ERH HLA-A COL4A1 CTTN SUPT6H DYNC1H1 LY6E KHDC3L CALM3 EEF1D H1-3 PCMTD2 CHPF2 PRPF40A CBX5 LRP10 CTDSP1 BIRC5 SIGMAR1 SZRD1 REXO2 PRPF31 ZFP36L1 RAC3 HMGB2 KLF4 CLPP VPS28 CDIPT H1-10 NUDT21 VPS29 HIF1A CNN1 VIM UTP3 RBM15 H2BC12 KDELR2 PA2G4 PRP4K CNOT3 UBE2I CREB3L1 SOCS3 TOMM20 EMC4 BAG5 GPX8 CHPF SARAF CSE1L TRA2B PSMD12 HOXB1 FXYD5 SQSTM1 PCNA ABHD17A MYL12B RPL21 ZC3H15 USP28 RPS19BP1 RBM8A VCP PDS5A SCAND1 ECM1 LAMTOR5 VHL SYNGR2 EFHD2 RBM17 SNX3 EIF1AD DPPA5 UQCRC1 SMG5 NPM1 IPO7 H4C12 CIB1 USP1 MTCH1 FOS EIF6 EIF3D NDUFS8 SMIM15 MAPK7 RDH11 SLC35F6 PNP HEXIM1 UBQLN4 AP2M1 ERF KPNB1 PEG10 UBE2D3 FKBP14 SEC22B SOX12 WDR46 ARGLU1 RPUSD1 ATP1A1 CHST2 SRSF1 ALDH1B1 CALU PRPF38B CTDNEP1 HIGD2A EIF1 SMG8 ARPC2 TRAF7 S1PR3 SRSF10 LMNA MYBL2 P3H4 VARS1 TMED9 SOCS4 CNBP DDX49 AGPAT1 RUVBL2 TMEM69 TAF1C HNRNPL HSPA13 RAD21 BSG SERTAD3 ZFP57 HMG20B DCXR KIF5B NUTF2 POLR2G MKNK2 LMNB1 TICRR RPS8 ARF1 HSPA1B ST13 MTHFD2 GFER TOP2A RPL12 ARL4D H2AC21 EXOC8 GFUS LRPAP1 WSB1 NAPRT RPS12 RPLP2 ZDBF2 CCDC80 QARS1 MFN2 OST4 ANKRD9 RNF40 GGCX POLR1G ANP32E EXOSC6 HMGCR EMC6 CDK9 ACKR3 GNPNAT1 RO60 TUBB ISCU LIG3 JUNB APEH NSUN5 SLC29A2 MRPS10 PFDN6 UGP2 CCDC137 RPS3A UFM1 PSMB1 SRSF7 ZMAT2 RECQL4 DCAF15 TONSL TMEM183A JADE2 H3C11 SETD5 AQP1 PABPC3 TSR1 PCOLCE ZNF335 ARL6IP1 CD63 FDPS LDLR PACSIN3 RIC8A COX6B1 STARD4 PAFAH1B2 GAPDH JPT1 ALG2 DNTTIP2 DNAJB9 RAB1B TMEM160 U2AF2 SNRPA H1-6 GPX1 GNB2 CXADR ACLY H2BC18 SDHAF1 SRSF9 CENPF ELAC2 RRP9 DCTN1 ZBTB18 ZNF587 SNRPB ARID3A TARBP2 YTHDF1 OXLD1 RCC1 SRSF11 ACP1 TGS1 MED22 MED29 APOE NHP2 POLR2B PEA15 SAMD1 GTF3C4 MBD6 TKT CENPT PSME3 PIP4K2C ARF4 NMRK2 ZWINT SBNO1 MPHOSPH10 PRSS35 ATP5MJ INTS1 TOMM40 SUSD2 LEPROT GOLT1B JAGN1 TUBA1A ATP13A2 PSIP1 UQCRC2 ACTB S100A10 ACIN1 COX4I1 DAPK3 PRDX6 TCEA1 DNMT3B PSMB3 PKM ATP5F1A SPAG7 CIAO2B C9orf78 CAVIN3 FASN FLNB MRPS7 ATP5PF COMTD1 SPINT1 ATN1 G6PC3 SLC5A3 SSNA1 NELFCD BOD1 ADRA2C INSM1 NUFIP2 LDB1 RHOU EIF4A2 DCTN2 EHMT2 SLC2A4RG NDUFS6 RHOA RPL37A RPS5 AGO1 CACYBP TMUB1 GNL1 KHNYN C14orf119 GPI CAVIN1 PBX2 CS TOPORS WDR55 TMEM97 ACSL3 MAPK1IP1L NSD1 SNX21 EIF4G2 DPF2 STT3A B4GAT1 THAP11 OGFRL1 DLAT ZNF655 RER1 PGD OS9 SLC25A29 COA7 ATAD3B HDGF MRPS26 SLC25A1 YWHAE SNX17 ATP6V1E1 ACTN4 RAB15 SP8 POLRMT EIF3M PITX1 ENO1 CDH1 IFITM1 SRRM1 PRDX1 ABHD12B SMARCA5 IGFBP3 CKS1B PITX2 ABCE1 ZNF146 ZNF106 WBP11 YBX3 PFAS NDUFB7 SLC25A4 VPS51 LOX HMGN4 CAD ATP5MF MCM3 MLF2 CHST14 ARL1 SP5 RIF1 CTNND1 CDC34 REC8 EDF1 KLF5 HIRIP3 RPS11 DHX15 TMEM150A PIH1D1 ETV3 MAPK3 LAMC1 NF2 DHCR7 HNRNPM UQCRH PSMC4 DDOST FJX1 CDC25B DFFA NAMPT XYLT2 FEN1 RACK1 STUB1 SELENON TARS1 RPS20 IQGAP1 COA4 PCBP2 HP1BP3 MARCKSL1 UBXN1 DNAJA1 MRPL27 OAT MT1X ANXA5 LMNB2 H4C5 SEMA6A GTF3C6 PIM1 SH3BGRL3 SURF4 SERPINF1 BLOC1S4 ABCF1 HAND1 HAPSTR1 VSIG10 RPN2 PLOD3 MRPS2 GJA1 ZFAND5 SNRPG YARS1 NDUFS7 LIN28A HNRNPC DHX9 HGF ATG12 RPL23 JUN RPL13A LMO4 DLST KNOP1 NDUFB10 CYB5R1 B4GALT3 ARL16 NODAL ANTKMT BZW1 ID1 POLR2A CRB3 LRRC59 KLHDC3 SF3A2 C19orf53 SAT2 RPS16 ANLN MRTO4 ODC1 DDX1 NOL8 L1TD1 SF1 REST MIIP DDX27 PPP1CA TRIM56 SPAG5 ZNF587B H2AC12 IL32 CSNK1A1L HNRNPD C1orf122 CRKL SHMT1 TCP1 ACTC1 NOP56 PTRHD1 CEBPB CHMP1B TSPYL4 PPP1R10 CCT2 KHSRP HNRNPH1 DDX55 FAM219B DAXX DPM2 FSCN1 USP22 ZNF134 METTL17 CRABP2 HDGFL1 IGFBP5 GRWD1 ZNF24 CDC42 SRRM2 AP1G2 TUBA1C NOP10 POLDIP2 MMP15 RPS14 MPV17L2 NPM3 H2AC8 RPL4 MBD1 ZPR1 NANOGP8 ANKZF1 EBLN2 TOE1 STC2 MGP ITGA5 UBE2Q1 VCAN C6orf62 PAXX VDAC1 GNL2 PGRMC2 FST SAMHD1 RAD23B HASPIN ERP29 FABP5 PTGES2 SALL4 NRDC KRT19 AHNAK THAP7 COL1A2 PRKAB2 ZBTB39 RPL18 NR2C2AP LPAR2 TRMT1 KBTBD7 H2BC1 PPRC1 NUDC SHISA5 HSPB1 HDLBP TMEM33 CTSV HNRNPH3 MYO1C SNW1 SNRPD2 CLEC11A NECTIN2 CYTH2 TNNT1 HSP90AA1 H2AC14 ACBD3 CERS2 TMEM200B PRDX5 MYRF RCN3 KCNK6 TRAM1 C11orf24 FBL ATXN7L3B ZBTB10 RAN HNRNPDL IGF2BP1 UAP1L1 TMX2 RRAGA HNRNPR EIF2S2 CHCHD2 TET1 PVR H3C6 RPS19 HNRNPF ATG3 RHOT2 NRBP1 SMARCC2 CANX CPXM1 NUP153 GOLGA3 BRD2 TRIML2 HSPA4 PSMC1 CHP1 PUF60 SMCR8 PDHB PDE12 COL6A3 COPS8 COL6A1 ELOF1 ZSWIM1 ZNF552 SLC35A4 UBA52 HYOU1 DDB1 MATCAP1 HNRNPA2B1 QPRT PFN1 PPIB MRPL24 MRPL51 TLE5 BLTP2 CPSF6 NACC1 ZBTB22 AUP1 FNDC10 TMEM259 POP5 RFNG BMP4 EZR KIF1C PRRC1 CDK2 RPL34 NDUFB5 MT1G PCYT2 ARFGAP2 SSR3 IDH1 AP3D1 FKBP11 EIF2A NOP53 ZNF22 NME1 NAXE TROAP ATG9B LASP1 DUSP1 EMC10 SPCS3 SUB1 ENC1 DNAJC14 NANOG PPP1R15A DDX28 GAL NSMCE3 NRBF2 DNAJC15 DUS3L BCL9L PEG3 NES RCN1 ACTG1 FBXW5 CCDC71 SLC4A2 MDH1 PTBP1 U2SURP TOR1B OTUD1 TMEM214 PRELID3B MRPL16 F2RL1 NT5DC2 HIP1R SFT2D2 FAM8A1 RPL30 IARS1 TMF1 JMJD8 DPH2 RANBP1 RPP25 ATMIN KRR1 HPDL LRP1 YWHAG INTS11 WDR43 PPP4C MBD4 CCT7 ISYNA1 NDUFS1 UQCR10 USF2 BNIP3 TIMM10B TSPYL5 SLC25A44 PPP2CA PSMD7 H3-3A EIF5A SHMT2 RPLP1 BTF3 ARF3 TBCC MTA2 C2CD4C FOXI3 MRPS23 UBQLN1 ERAL1 SLC52A2 MICOS13 DCAF16 PLXND1 DKK1 GLUD1 TNFAIP1 ELOVL1 UBXN4 UBE2Z ASH2L PSMC3 UBTF THYN1 PANK3 SF3A1 COL5A2 CSTF2T NR2F6 CCNF TUBB4A DNAJC19 ZNF408 MAN1B1 NUP155 CARHSP1 SEC23A HECTD3 MRPL18 NLGN2 SEPHS2 MVD ITM2C VDAC2 RPL23A ZDHHC23 RNF5 GDF11 DYNC1LI2 SUMO3 SSRP1 LRRC32 TIMM22 ARHGAP1 MRPS34 C1orf35 FMOD ZNF121 SBDS H3C8 ATP5F1E CYP2S1 YWHAB NKX1-2 CCDC8 ZDHHC16 DDX51 CIAO1 SLC61A1 SF3A3 RCN2 SSU72 ARL4C TBL3 MEN1 ZNF503 PDIA3 TRIP10 DIS3 SLC39A7 H2AC15 RRS1 CNOT7 TYMP PGAP6 SCAF1 HNRNPUL1 FTSJ3 MRPL4 METTL1 ZFPL1 CBX2 SKA3 AURKA PRPF3 FOXM1 PTOV1 CCR8 TIAL1 NUCKS1 HMGN2 MOGS RPL37 SEC61A1 ADAMTS1 THRAP3 TMEM203 BRPF1 CTSD PRMT2IP FRAT2 TIMM13 RCC2 CNPY3 POLR1F ARPC5 HMGA1 EMC1 HECTD1 KDM5B GPX2 GMPPB CNOT12 TPM4 AEBP1 PSMG1 CDC37 MDK ZNF614 SEMA4C PSMD6 FOSB GART C2orf68 TSPYL1 NCAPG PMPCA GADD45A GAS2L1 MRPL41 MOB1A PODXL NSUN2 H2BC7 BCKDK PDIA6 COL1A1 TNFRSF12A INAFM1 PHB2 TRIAP1 KCTD12 CHORDC1 DSP CCNL1 SPARC MT2A LRRN4 AFG3L2 H1-5 SRP14 ZFP36 SMPD1 SLC37A4 TIMM17A INO80E FOXF1 H4C2 BOD1L1 SLC50A1 UBB XAB2 NFE2L1 USP19 CHD3 KLRG2 POMP EIF3J PDCD11 MARS1 CLK1 KPNA2 VPS18 PINK1 DPPA4 CYBA ATP2A2 NDN EI24 EWSR1 TAGLN2 ORMDL3 MASTL H2AZ1 SPTBN2 BAZ1B SNAI2 NDUFAB1 MRC2 STRAP PRKDC VAPA LOC122539214 MRS2 RBM14 DPM3 TUG1 IER3 CFL2 NOL7 MYL9 MRPL32 CBX1 COPE POP7 SNRNP70 COL4A2 TOMM7 GNL3 RBMXL1 NDUFB4 NOP16 CDC42EP1 FURIN DCPH1 GDE1 B2M TMA7 REXO4 ZNF768 CDK2AP1 MXRA8 TMEM14C UQCRHL PHB1 GLMP TIMM44 IK CALR DDX23 TNIP2 ZNF593 PGP HMGCS1 LYPLA1 CITED2 H4C8 CREB3 GRINA KIF23 RBM15B SLC20A1 METAP2 TMEM59 COL5A1 CTSZ CAPRIN1 AKAP1 RPS27A MPDU1 HSPA1A LSS TPR CTNNB1 HPS6 TAF9 H2BC21 ACTR3 CEBPD DNAJB1 SPTAN1 FLRT3 MCM5 RBM39 PSMB6 YWHAH ZNRD2 SLC3A2 NAP1L5 CDKN1A COX7A2 F3 H4C1 CLUH EEF2 RRP8 CDC20 BHLHE40 EP300 LONP1 DDX54 CNN2 IER2 RAB6A TUBA1B TNFRSF1A MKRN1 RBM12 VEGFA CDV3 PCNP SOX15 PRPF8 LRRC47 NOA1 POU5F1 RPS9 HAX1 TMED10 DVL3 GID8 MARVELD1 YWHAQ ANKRD52 ZCRB1 BRIX1 KIF2C ATP6V1F NOP14 LMAN1 DENR RBIS UBE2L3 EIF3A YWHAZ ARCN1 TIMCC PSMC3IP MDM2 ARLN TBC1D23 AP2A1 KRT8 CD2BP2 LUM H2AC4 BAK1 EIF3G SETD1B GDF3 MAT2A EPRS1 TUBB2A AGRN CDC42SE1 DDX24 CBX4 PURB H2BC14 XRCC6 H2AJ LAMB1 C1QBP AARS2 MRPS30 SYNCRIP SUPT16H ATP5PB WDR24 TMSB10 NAP1L1 TAOK2 AEN CCNI TMED5 BMP1 PDCD5 NOL6 ARHGAP11A TOB2 CEBPZ AAMP SUPT5H ZNF703 RAB5A RPS26 RPL31 PCBP1 CHTOP ZNF729 TMEM250 SRSF2 CES2 ADO ZBTB11 H4C13 PPP1CC IFITM3 MYSM1 CCT3 SLTM ATP8B2 NDUFS5 PCF11 CKB YOD1 IMPDH2 C6orf120 MYL6 IL6ST TP53RK TSR3 IER5 SRP72 RNF187 ZSWIM8 CCT4 SNX6 TMEM88 TRIP6 LDHA ATP5PD TFAM CDCA3 USP5 SLC2A3 TRMT112 IPO5 RND2 BNC1 MYO19 TMEM167A TMEM170A RIMOC1 GANAB PCSK7 ZDHHC5 PSME1 IER5L PDLIM7 NIP7 MRPL40 PRPF19 NOP9 EPHB4 HSPA2 EXOSC4 RPS7 PSMD2 RPL41 HMGN1 GMPPA SEC31A SURF6 CHTF18 LAMTOR1 ROMO1 UBE2N TRIM27 MEPCE EIF4A3 SLC25A39 SYNGR3 PAF1 PLD3 KLF10 CCDC124 ATP5MK HSP90AB1 ATP5F1B ZNF217 NXF1 MOSPD3 SGTA TMBIM6 NOC2L CDK5 SOX4 HAND2 PFDN5 YIPF3 SARS1 RAB34 MRPS12 SERPINE1 CCT6A OLFML3 FEM1A P4HB CXXC1 COL15A1 TMEM50A ZNF687 ZNF696 ENSA USP7 COPG1 HSBP1 DSEL HGS CDK2AP2 RRP7A LYSMD3 TWF1 TIMM10 SRSF8 VTN SRPRA RPS18 DOLK FDFT1 GTPBP3 LMAN2 H2BC5 FGFR3 EIF5 CAPZA1 KLHL17 PCYOX1 RNPS1 NACA HGH1 TUBB4B GFPT1 H1-2 POGK ZNF641 ZFP42 RPS28 GPAA1 HSPD1 MRFAP1 FGF4 CCDC117 GOLGA2 VENTX PDXK TNFSF9 LAMP1 VDAC3 EIF3B CCND1 KLF11 RPL26 S100A6 DSG2 MMADHC METTL3 THOC6 GUK1 COL3A1
